Gene lists read by software from the paper's tables and supplementary files (Rummagene). Names were converted to human gene symbols, whatever the organism studied; row order is not kept.

Genes (23): C2CD4B, CAPN10, CCND2, CDKAL1, GCK, GCKR, GLIS3, GPSM1, GRK5, HLA-B, HNF4A, IRS2, KCNJ11, MOB2, MTNR1B, NEUROD1, NOTCH2, PAX4, PPARG, SGCG, SLC30A8, TBC1D4, WFS1
Column: pone.0281070.s002.xlsx-Sheet1-Gene
Caption: The resultant file was then filtered for selected genes previously reported for T2DM association (**S2 Table**)  List of selected genes, previously associated with type 2 diabetes mellitus.(XLSX)  Click here for additional data file

Genes (23): C2CD4B, CAPN10, CCND2, CDKAL1, GCKR, GLIS3, GPSM1, GRK5, HLA-B, HNF4A, IRS2, KCNJ11, MOB2, MTNR1B, MYL7, NEUROD1, NOTCH2, PAX4, PPARG, SGCG, SLC30A8, TBC1D4, WFS1
Column: pone.0281070.s002.xlsx-Sheet1-Transcript_HGNC

Genes (13): C2CD4B, CCND2, GCKR, HLA-B, IRS2, KCNJ11, NEUROD1, NOTCH2, PPARG, SGCG, SLC30A8, TBC1D4, WFS1
Column: pone.0281070.s002.xlsx-Sheet1-COSMIC_Gene

Paper: PMC9882913
